Paper: PMC10146305
Gene lists read by software from the paper's tables and supplementary files (Rummagene). Names were converted to human gene symbols, whatever the organism studied; row order is not kept.

Column: pharmaceutics-15-01083.nxml--Unnamed_0
Caption: OLM were used with different ratios for preparing the oleogel formulations, as displayed in **Table 1**  Experimental runs, independent variables, pharmaceutical evaluation, and measured responses of the central composite response surface experimental design for OLM prepared oleogel formulationsF1F2F3F4F5F6F7F8F9
Genes (7): ATP5PF F2 F3 F5 F7 F8 F9
